Paper: PMC4870288
Gene lists read by software from the paper's tables and supplementary files (Rummagene). Names were converted to human gene symbols, whatever the organism studied; row order is not kept.

Column: 10552_2016_751_MOESM1_ESM.docx-1-Analyte
Caption: Supplementary material 1 (DOCX 757 kb)
Genes (5): IGF1, IGF2, IGFBP1, IGFBP3, PPIB
